Source: Rummagene, which extracts columns of genes from supplementary tables. Genes are given as human symbols even where the study used another organism, and not in the table's order.

Genes (10): CLDN19 CNNM1 CNNM2 NDP NIPA2 SLC41A1 SLC41A2 TRPM6 TRPM7 ZDHHC13
Column: v1.xml-Table_1-Members

Paper: PMC3133480
